Source: Rummagene, which extracts columns of genes from supplementary tables. Genes are given as human symbols even where the study used another organism, and not in the table's order.

Genes (10): TJP1 GAPDH TP53 CD34 UPK3A KRT5 SHH BAX TP63 KRT14
Column: biomedicines-10-00220.nxml--Antibodies
Caption: control. Details regarding antibody dilutions, antibody manufactures, and expected protein sizes are shown in **Table 1**  Detailed information regarding antibodies used for western blotE-cadherinZO-1UPK3CK20CK14CK5TP63CD34SHHKi-67BAXBCL-2P53TryptaseTNF-αTGF-βGAPDH

Paper: PMC8868780
